Paper: PMC3267896
Gene lists read by software from the paper's tables and supplementary files (Rummagene). Names were converted to human gene symbols, whatever the organism studied; row order is not kept.

Column: NIHMS340429-supplement-2.xlsx-Sheet1-Unnamed_1
Caption: Of the 1740 genes found to have protein-altering changes (**Supplementary Table 3**)
Genes (1730): A1CF, AADACL2, ABCA1, ABCA12, ABCA4, ABCA6, ABCA8, ABCA9, ABCB4, ABCB5, ABCC11, ABCC12, ABCC3, ABCC6, ABCG1, ABCG5, ABLIM3, ACAP1, ACIN1, ACMSD, ACOX1, ACOX3, ACSBG2, ACSS3, ACTL8, ACTR3B, ADA, ADAD1, ADAM2, ADAM20, ADAM29, ADAM7, ADAM9, ADAMDEC1, ADAMTS18, ADAMTS19, ADAMTS20, ADAMTS3, ADAMTS5, ADAMTS9, ADAP1, ADAR, ADARB2, ADCY8, ADCYAP1R1, ADGRB3, ADGRE3, ADGRG4, ADH7, AEN, AFMID, AGBL5, AGK, AGL, AGTR2, AK5, AKAP4, AKAP6, AKAP9, AKNA, AKR1B15, AKR1C3, ALDH16A1, ALDOC, ALKBH1, ALOX12, ALOX15B, ALX4, ANGPTL1, ANK1, ANK2, ANK3, ANKAR, ANKLE1, ANKRA2, ANKRD50, ANLN, ANO3, ANOS1, ANXA1, ANXA13, AOC2, AOC3, AP3B1, AP3S1, APBA2, APLF, APOB, APOBEC3D, APOBEC3H, APTX, AQP9, ARFGAP1, ARFIP1, ARG2, ARHGAP1, ARHGAP12, ARHGAP15, ARHGAP17, ARHGAP19, ARHGAP20, ARHGAP26, ARHGAP32, ARHGAP39, ARHGEF10L, ARHGEF3, ARHGEF6, ARHGEF7, ARID1A, ARID2, ARID4B, ARMC6, ARMCX1, ARMH4, ARPP21, ARR3, ARSH, ART4, ASAP2, ASB15, ASGR2, ASH1L, ASIC4, ASPH, ASTN2, ATF2, ATG10, ATM, ATP10D, ATP12A, ATP13A1, ATP1A2, ATP1B4, ATP2B3, ATP2B4, ATP2C1, ATP6V1A, ATP6V1D, ATP8A1, ATP8B2, ATP8B4, ATRN, ATRNL1, ATXN2L, AUTS2, AZGP1, B3GAT2, B4GALNT3, BAALC, BARX2, BBOX1, BCAN, BCAR1, BCAT2, BCL11A, BCLAF1, BCO2, BCOR, BCR, BDH2, BEND2, BFSP1, BIRC3, BIRC6, BMP1, BMP2, BMP5, BMPER, BMS1, BOD1L1, BPIFA1, BPIFB4, BPTF, BRAF, BRAT1, BRCA1, BRF1, BRINP3, BSN, BUB1B, C19orf18, C19orf33, C1orf141, C2, C20orf96, C2orf42, C4BPA, C5orf22, C6, C9, C9orf43, CACNA1F, CACNA1S, CACNA2D1, CACNG1, CALCB, CALHM1, CAMK1D, CAMKV, CAMTA1, CAPN6, CAPZA3, CARD11, CARM1, CASP14, CASR, CATSPER4, CATSPERB, CATSPERG, CBFA2T2, CBFB, CBLL1, CCDC106, CCDC17, CCDC178, CCDC185, CCDC198, CCDC69, CCDC7, CCDC81, CCL11, CCNA1, CCNB3, CCT3, CCT6A, CD163, CD163L1, CD1B, CD209, CD4, CD40, CD86, CD8A, CD96, CDC27, CDC40, CDC42EP2, CDC42EP4, CDC5L, CDC7, CDCA2, CDH10, CDH5, CDH8, CDH9, CDHR1, CDHR5, CDK12, CDKN3, CELF3, CELF4, CELSR1, CENPI, CEP128, CEP250, CEP350, CEP70, CES1, CFAP299, CFAP43, CFAP61, CFAP65, CFB, CFH, CFI, CGAS, CHAT, CHD2, CHD3, CHD4, CHD6, CHGB, CHIA, CHML, CHPF2, CHRM3, CHRM5, CHRNA6, CHRNE, CHST15, CHST8, CHSY1, CIAO3, CILP2, CIMAP3, CIROZ, CIT, CLCN1, CLCN4, CLCN7, CLEC4E, CLEC6A, CLIC6, CLIP1, CLVS2, CLXN, CNGA3, CNGB3, CNKSR2, CNTN4, CNTNAP1, CNTNAP2, COASY, COG7, COL11A1, COL11A2, COL14A1, COL19A1, COL1A1, COL22A1, COL2A1, COL3A1, COL4A1, COL4A5, COL5A2, COL6A1, COL6A3, COL7A1, COL9A2, COLEC10, COLEC12, COP1, CORIN, CPA6, CPE, CPLANE1, CPNE3, CPNE6, CPO, CPS1, CPSF6, CPVL, CPZ, CR2, CRISP3, CRNN, CROT, CRYBB1, CRYGN, CSF1, CSMD1, CSMD2, CSMD3, CSNK1G1, CSRP3, CSTF2T, CTBP2, CTNNAL1, CTNND2, CUL3, CUL7, CUTC, CUX1, CWC27, CWF19L2, CWH43, CXXC1, CYBRD1, CYP2C19, CYP2C8, CYP2F1, CYP7B1, CYYR1, DAB1, DAB2, DACH2, DAPK3, DBNL, DCAF12L1, DCAF5, DCC, DCHS1, DCHS2, DCLK1, DCTN3, DDI1, DDO, DDX1, DDX23, DDX53, DDX55, DDX60, DECR1, DEFA5, DEFA6, DEFB118, DEFB119, DENND3, DFFB, DGKA, DGKI, DHX15, DIAPH2, DIDO1, DISP2, DLC1, DLGAP1, DLGAP5, DLL1, DLL3, DLX4, DMC1, DMP1, DMRT2, DMTN, DMXL2, DNAAF11, DNAAF6, DNAH2, DNAH3, DNAH5, DNAH8, DNAH9, DNASE2B, DNMBP, DNMT1, DNMT3A, DOCK2, DOCK5, DOK1, DOK5, DOLPP1, DOP1B, DPEP1, DPH6, DPM1, DPP10, DPY19L3, DPYD, DPYS, DSC1, DSC2, DSCAML1, DSEL, DSG4, DSP, DST, DTYMK, DUOX1, DUOX2, DUSP29, DYNC1LI1, DYRK3, DYSF, DZIP1, E2F7, ECE2, ECT2, EDNRA, EDRF1, EFCAB13, EFCAB6, EFEMP1, EFHB, EGF, EGFLAM, EHBP1, EHD4, EIF3A, EIF4G3, ELFN2, ELL, ELL3, ELOVL2, EME1, EMP1, ENAM, ENO1, ENPP6, ENTPD3, ENTPD6, EOMES, EPAS1, EPHA5, EPRS1, EPS8L3, ERBB4, ERCC1, ERICH3, ERN2, ESAM, ESF1, ESPL1, ETNPPL, ETS2, ETV7, EVC2, EXO1, EXOC1, EXOSC1, EXPH5, EXT1, EYA2, F5, F8, FABP2, FAM171B, FAM178B, FAM217A, FAM227B, FAM234B, FAM3D, FANCI, FARP1, FASN, FAT4, FBN2, FBN3, FBXL13, FBXO39, FCAR, FCER1A, FCGBP, FCGR2A, FCRL1, FCRL3, FCRL5, FCRL6, FDPS, FER1L6, FERMT1, FGA, FGF10, FGF12, FGF21, FGFR1OP2, FGFR2, FICD, FKBP7, FLG, FLG2, FLNB, FLRT2, FMN2, FMO2, FMO3, FMOD, FMR1NB, FOLH1, FOXN1, FPR3, FREM2, FRG1, FRMD1, FRMD5, FRMPD1, FRMPD4, FSD1, FSTL4, FYTTD1, FZD2, FZD3, FZD6, G3BP2, GAB2, GAB3, GABRA3, GABRA6, GABRG1, GABRP, GAD2, GADL1, GALNT17, GALNT8, GALR1, GAREM1, GART, GAS2L2, GAS7, GCC2, GCM1, GCNT2, GDAP1L1, GDF3, GDPD4, GEMIN5, GFOD1, GFRAL, GHR, GHRL, GIMAP6, GJB4, GK2, GLA, GLCE, GLG1, GLI2, GLIS3, GLP1R, GLRA2, GLRA3, GLYR1, GMDS, GNA14, GOLGA5, GOLM2, GPA33, GPATCH8, GPBP1L1, GPC3, GPC6, GPD1, GPD2, GPLD1, GPR176, GPR183, GPR55, GPR61, GPR75, GPR78, GPR85, GPRASP1, GPRC6A, GPT2, GRAMD4, GRB2, GRHL1, GRHL2, GRIN2A, GRIN2B, GRK2, GRM1, GRM3, GRM8, GSG1L, GSPT2, GTF2A1L, GUCY1A1, GUSB, GYS2, H2BC12, HABP2, HACL1, HAVCR2, HDAC7, HDLBP, HECW2, HELZ2, HEPACAM2, HERC2, HGF, HGFAC, HHATL, HHIP, HIPK3, HIVEP3, HJURP, HLA-DMA, HLA-G, HLF, HLTF, HMCN1, HNRNPH2, HOXD3, HPSE2, HS3ST1, HSD17B2, HSD17B3, HSPA4, HSPA4L, HSPD1, HTR1A, HTR3A, HTR3E, HYOU1, IDH1, IDH3B, IFI27, IFI35, IFI44L, IFNG, IFT172, IFT54, IGF2BP1, IGSF1, IGSF10, IGSF21, IGSF3, IKZF2, IL15RA, IL1RAPL2, IL20RA, IL24, IL31RA, IL36RN, IL38, IL5, IL5RA, IL6ST, ILDR1, ILDR2, INAVA, INCA1, INO80, INSRR, IQCF2, IQSEC2, IQUB, IRF3, IRS4, ISLR2, ISYNA1, ITGA10, ITGA2, ITGAL, ITGB6, ITGBL1, ITIH4, ITLN1, IVL, JAKMIP1, JAM3, JPH2, KALRN, KANK3, KAT8, KCNB2, KCNH1, KCNH2, KCNH4, KCNH5, KCNH7, KCNJ10, KCNJ3, KCNK10, KCNK17, KCNN3, KCNQ4, KCNQ5, KCNS2, KCNT1, KCNT2, KCNV1, KCTD14, KCTD17, KDM1A, KDM1B, KDM4A, KEAP1, KEL, KHDRBS1, KIAA0319, KIAA1217, KIAA1958, KIF14, KIF15, KIF20B, KIF3B, KIF4A, KIF6, KIR2DL1, KIR2DL4, KIR3DL1, KIR3DL3, KL, KLB, KLF15, KLF4, KLHDC10, KLHL4, KLHL40, KLHL5, KLHL6, KLRC1, KLRG1, KMO, KMT2A, KMT2C, KNG1, KPRP, KRT10, KRT222, KRT26, KRT77, KRTAP13-4, KRTAP6-1, KRTAP9-1, L1CAM, L3MBTL4, LAMA2, LAMA3, LAMB4, LAMC2, LAMP3, LAPTM4B, LARP1B, LATS2, LCT, LDB2, LDHAL6A, LECT2, LEKR1, LGI1, LGR4, LGTN, LHCGR, LHFPL5, LHFPL7, LIFR, LILRA3, LIPG, LIPI, LMBR1L, LMBRD1, LMLN, LMO3, LMTK2, LNX1, LOXL2, LPAR1, LPAR4, LPIN1, LPO, LRBA, LRFN4, LRIT2, LRP1B, LRP2, LRP5, LRRC17, LRRC2, LRRC27, LRRC41, LRRC4C, LRRC55, LRRC57, LRRC74A, LRRK2, LTF, LUZP2, LY6K, LYAR, LYNX1, LYSMD4, MADD, MAGEA10, MAGEA11, MAGEB18, MAGEC1, MAGED1, MAGEE2, MAGI3, MAN2C1, MAP3K19, MAP3K5, MAP3K8, MAP3K9, MAPK10, MARCHF2, MARVELD3, MAS1, MASP1, MAST2, MBNL1, MBTD1, MC5R, MCHR2, MCM8, MCTP1, MCTP2, MEAK7, MED14, MED23, MEFV, MEOX1, MERTK, METAP2, METTL21C, METTL25B, MFSD11, MFSD2A, MGST1, MICAL2, MICALL1, MID2, MIDEAS, MLIP, MME, MMP25, MMS22L, MOCS1, MOGAT2, MOV10L1, MPPED2, MRGPRX1, MRGPRX4, MRPL3, MRPL40, MS4A6E, MSANTD4, MSRB3, MTF1, MTHFD1L, MTMR1, MTNAP1, MTSS2, MUC17, MUC6, MUC7, MVP, MYCBP2, MYCBPAP, MYH11, MYH2, MYH3, MYH4, MYH8, MYH9, MYLK, MYOCD, MYOZ1, NANS, NAP1L2, NAT10, NAT14, NAV2, NBAS, NBPF10, NCAN, NCF2, NCKAP1L, NCOA3, NCSTN, NDC1, NDST4, NEDD4, NEFH, NEK7, NEO1, NETO1, NEXMIF, NFATC2, NFRKB, NIBAN1, NIPA1, NIPAL2, NKIRAS2, NLGN1, NLGN2, NLGN4X, NLRP10, NLRP11, NLRP12, NLRP2, NLRP3, NLRP4, NLRP9, NOC2L, NOD2, NOL4, NOL7, NOMO2, NONO, NOS2, NOVA1, NOX1, NPAP1, NPC1L1, NPDC1, NPHS1, NPL, NPR1, NPSR1, NPTN, NPY1R, NR1H4, NRCAM, NRXN2, NRXN3, NSD1, NSUN7, NTRK1, NUCLEOLIN, NUP205, NUP37, NUTM1, NWD1, OCIAD2, OCM2, ODAD2, ODAPH, ODF4, OGDH, OGT, OPCML, OPHN1, OPN5, OPTC, OR10A6, OR10A7, OR10H2, OR10R2, OR10S1, OR11H4, OR11L1, OR13C5, OR13F1, OR1G1, OR1J1, OR2B3, OR2C3, OR2F1, OR2G2, OR2G6, OR2L2, OR2L8, OR2M2, OR2T1, OR2T10, OR2T4, OR2W3, OR2Z1, OR4A16, OR4C12, OR4C6, OR4D5, OR4K14, OR4K17, OR4K2, OR4K5, OR4L1, OR4M1, OR4N2, OR4P4, OR4X2, OR51D1, OR51E2, OR51F2, OR51G2, OR51L1, OR52A1, OR52E8, OR52H1, OR52M1, OR52N2, OR52N5, OR52R1, OR56A4, OR56B1, OR5AC2, OR5AK2, OR5AS1, OR5AU1, OR5B2, OR5H14, OR5H6, OR5L1, OR5P2, OR5T2, OR6C1, OR6C70, OR6F1, OR6K6, OR6T1, OR7G3, OR8B4, OR8D4, OR8I2, OR8K1, ORMDL3, OSBPL11, OTC, OTOF, OXR1, P2RX3, P2RX7, PABPC3, PABPC4, PAF1, PAGE1, PAGE2B, PAK5, PAK6, PANX3, PAOX, PAPPA, PAPSS2, PARP10, PARP12, PARS2, PATE2, PATJ, PATZ1, PCCA, PCCB, PCDH15, PCDH18, PCDH20, PCDH8, PCDHA3, PCDHA4, PCDHA5, PCDHAC1, PCDHB1, PCDHB6, PCDHB7, PCDHB8, PCDHGA1, PCGF6, PCNX1, PCSK1, PCSK7, PDE11A, PDE1C, PDE2A, PDE4C, PDE4DIP, PDE7B, PDK3, PDP1, PDSS2, PDXK, PEAR1, PEG3, PEX6, PFKFB1, PFKFB2, PGAP2, PGD, PGLYRP4, PGR, PHF21A, PHF7, PHF8, PHTF1, PIGO, PIK3C3, PIK3R5, PIM2, PIP, PIP4K2A, PKD1L1, PKD2L1, PKDCC, PKHD1, PKHD1L1, PLA2G4A, PLA2G4F, PLA2G5, PLA2R1, PLAC8, PLAG1, PLBD1, PLCB1, PLCZ1, PLD3, PLEK, PLEKHG1, PLEKHG4, PLEKHH2, PLG, PLK3, PLOD2, PLPPR1, PLSCR4, PLVAP, PLXNA3, PLXND1, PM20D1, PMFBP1, PNPLA4, PNPLA8, PNPT1, PODN, POFUT3, POLA1, POLN, POLR2B, POMT2, POSTN, POTEM, POU2F2, POU6F2, PPARGC1A, PPFIBP1, PPIE, PPIL3, PPL, PPP1R14C, PPP1R3A, PPP1R3B, PPP3R2, PPP4R4, PPP6C, PRAME, PREX2, PRKAR1A, PRKG2, PRKRA, PRLR, PROKR2, PROM2, PROS1, PROX1, PRPF8, PRPS1L1, PRPS2, PRR16, PRRC2A, PRRC2C, PRRG3, PRRX1, PRSS1, PRSS12, PRSS22, PRSS54, PRSS58, PTCHD3, PTK2, PTPN18, PTPRCAP, PTPRD, PTPRG, PTPRK, PTPRN2, PTPRR, PTPRZ1, PUM1, PYGM, PYHIN1, QSOX1, RAB3D, RAG1, RAG2, RALGAPA1, RALGAPB, RAN, RANGAP1, RAP1GAP, RASA1, RBKS, RBM25, RBM6, RBMS2, RBMS3, RBMXL2, RBPMS2, RCL1, RECQL5, RELN, REN, RENBP, REPS2, RET, RETNLB, RFC1, RFT1, RFX6, RGL1, RGS6, RGS7BP, RGSL1, RHBDF2, RHEX, RIPK1, RIPK2, RIPK4, RND3, RNF133, RNF141, RNF17, RNF38, RNF6, RNF8, RNPEP, ROR1, RORC, RP1, RPA1, RPA4, RPGR, RPH3AL, RPL18, RPL6, RPS25, RPS27, RPS4Y2, RPS6KA5, RRM2B, RSPH9, RSPO2, RSU1, RTEL1, RTL4, RTN1, RUNDC1, RUNDC3B, RUNX1T1, RUSF1, RXRA, RYR1, S100A7A, S100P, S1PR3, SAAL1, SACK1B, SACS, SALL4, SAMD12, SAMD4A, SAXO6, SCAF1, SCEL, SCGN, SCN10A, SCN11A, SCN1A, SCN2B, SCN3A, SCRG1, SCRIB, SCUBE2, SDK1, SDR16C5, SEC14L3, SEC24D, SEC31B, SEMA3A, SEMA6B, SERPINA10, SERPINA11, SERPINA3, SERPINA4, SERPINA5, SERPINB12, SERPINB2, SERPINB9, SERPIND1, SERPINE1, SETBP1, SETD6, SEZ6L, SF3B6, SFXN3, SGCE, SGCZ, SH2D1B, SH2D3C, SH3BP4, SH3BP5, SH3RF2, SH3TC1, SHANK1, SHCBP1, SHISA5, SHOC1, SHOC2, SHROOM2, SHROOM4, SI, SIDT1, SIGLEC1, SIGLEC10, SIGLECL1, SIM2, SIN3B, SIPA1, SIPA1L1, SKA1, SLA, SLAMF6, SLAMF7, SLC12A2, SLC12A5, SLC13A1, SLC13A2, SLC15A2, SLC16A13, SLC17A3, SLC17A8, SLC1A2, SLC1A4, SLC1A6, SLC22A11, SLC22A17, SLC22A2, SLC22A8, SLC25A13, SLC26A8, SLC26A9, SLC2A12, SLC2A2, SLC35E2B, SLC38A2, SLC38A5, SLC39A8, SLC43A2, SLC46A2, SLC49A4, SLC4A5, SLC4A8, SLC52A3, SLC5A11, SLC5A5, SLC5A6, SLC5A8, SLC60A1, SLC6A11, SLC6A17, SLC6A20, SLC8A3, SLC9A1, SLC9A2, SLC9A4, SLC9A9, SLC9C2, SLCO1B3, SLCO1C1, SLCO2A1, SLCO5A1, SLITRK3, SLITRK5, SMAD9, SMARCC1, SMG6, SMG9, SMU1, SMYD4, SNCAIP, SNIP1, SNTG1, SNX14, SNX20, SNX33, SON, SORL1, SP100, SP3, SPAG17, SPAG6, SPARCL1, SPECC1L, SPHKAP, SPMIP4, SPMIP8, SPNS1, SPNS3, SPOCD1, SPPL2C, SPRED2, SPRR3, SPRY4, SPTB, SRCAP, SRP68, SRPX, SSBP2, SSBP3, ST18, ST3GAL5, ST6GAL2, ST8SIA3, STAB1, STAB2, STAT3, STAT4, STAT5A, STEAP2, STIP1, STK31, STK36, STK4, STOML3, STON2, STPG2, STRADB, SUCO, SULF1, SULF2, SULT1C3, SUN3, SUPT20H, SURF6, SUSD1, SYCP1, SYN2, SYNE1, SYT12, SYT14, SYT9, SYTL4, SYTL5, SZT2, TAF1A, TAP2, TARS1, TAS1R2, TASOR, TBC1D19, TBX18, TBX19, TBX3, TCAF1, TCF20, TCF4, TCHHL1, TEC, TECRL, TECTA, TEK, TENM1, TENT4A, TET2, TEX101, TEX11, TEX13B, TEX14, TEX2, TF, TFAP2D, TFF1, TFPI, TGFBR2, TGFBR3, TGM3, TGM6, TGM7, THEMIS, THRB, TIGD6, TINAGL1, TLE1, TLL2, TLN1, TLR5, TLR7, TM9SF1, TM9SF4, TMC1, TMCC3, TMEM100, TMEM119, TMEM130, TMEM131L, TMEM176B, TMEM254, TMEM255B, TMEM260, TMEM37, TMEM44, TMEM45B, TMEM87B, TMIGD2, TMPRSS11F, TMPRSS15, TMPRSS6, TMTC1, TNC, TNFAIP2, TNFRSF10D, TNFRSF18, TNFRSF21, TNIP3, TNKS, TNN, TNPO3, TNR, TNRC6A, TOGARAM1, TOM1, TOMM20, TONSL, TOP3B, TOX2, TP53, TPO, TPP2, TPPP3, TPRA1, TRAIP, TRAPPC9, TREM2, TRHR, TRIM38, TRIM50, TRIM69, TRIO, TRIP11, TRIP12, TRPC5, TRPC6, TRPM2, TRPM3, TRPM6, TRPM8, TRPV5, TRPV6, TRRAP, TSHR, TSHZ2, TSKS, TSPAN14, TSPAN4, TSPYL2, TTBK1, TTC14, TTLL2, TTLL5, TTLL6, TTN, TUBGCP2, TUT7, UBA6, UBE2A, UBE2D3, UBE3A, UBE4B, UBQLN3, UBR4, UGGT2, UGT2A1, UGT2A3, UGT2B11, UNC13D, UNC45B, UNC5C, UNC5D, UNC79, UPF1, UQCC1, USH2A, USP28, USP29, USP36, USP6, UTP14C, UTS2B, VANGL1, VARS2, VAT1, VAV1, VCF2, VDR, VEPH1, VGLL1, VPS13B, VPS13C, VPS13D, VSTM1, VTN, VWA5A, VWF, WAS, WASHC5, WASL, WDFY1, WDFY3, WDR11, WDR24, WDR33, WDR35, WDR53, WDR72, WDR93, WFDC2, WFIKKN2, WIF1, WNT11, WNT2, WNT9A, WWC1, WWC3, XDH, XK, XPNPEP1, XPO1, XRN1, YKT6, YY2, ZBTB33, ZBTB49, ZC3H13, ZC3HC1, ZCCHC14, ZDHHC15, ZDHHC9, ZFHX3, ZFP69, ZFPM1, ZFX, ZFYVE26, ZHX2, ZHX3, ZKSCAN2, ZMAT4, ZNF106, ZNF135, ZNF18, ZNF182, ZNF215, ZNF256, ZNF257, ZNF280C, ZNF280D, ZNF317, ZNF334, ZNF341, ZNF354C, ZNF385D, ZNF398, ZNF415, ZNF426, ZNF442, ZNF462, ZNF484, ZNF518B, ZNF541, ZNF550, ZNF570, ZNF578, ZNF585B, ZNF586, ZNF596, ZNF597, ZNF600, ZNF615, ZNF619, ZNF630, ZNF639, ZNF7, ZNF711, ZNF717, ZNF74, ZNF75D, ZNF780B, ZNF792, ZNF804A, ZSCAN18, ZSCAN4, ZZEF1

Column: NIHMS340429-supplement-1.pdf-17-symbol
Caption: Utilising whole-exome capture, we sequenced 8 melanoma cell lines (**Supplementary Table 1**)
Genes (46): ABCA4, ADAM29, ADAMTS9, ADGRG4, AKAP9, APOB, BRAF, CD163, CDC27, CDH10, CDH8, CEP250, CHGB, COL14A1, CSMD2, CSMD3, CTBP2, CYP2C19, DCLK1, DLC1, DNAH5, ENAM, FAT4, FBN2, FBN3, FLG, FLG2, FRG1, GABRA3, GABRA6, ITGA10, KCNB2, KCNH7, KCNT2, KMO, LAMB4, LRP1B, LRRC4C, MAGEE2, MCHR2, MUC17, MYH11, MYH4, SACK1B, UNC79, VCF2

Column: NIHMS340429-supplement-1.pdf-19-DPYD
Caption: Utilising whole-exome capture, we sequenced 8 melanoma cell lines (**Supplementary Table 1**)
Genes (21): ANOS1, ARSH, ASTN2, CLCN4, DACH2, DMRT2, ERBB4, GLIS3, HPSE2, IL31RA, IL6ST, KLHL4, MAGEC1, NLGN4X, PAPSS2, PCDH15, PNPLA4, PTPRD, RCL1, SHROOM2, WWC3

Column: NIHMS340429-supplement-1.pdf-25-Gene_ID
Caption: Utilising whole-exome capture, we sequenced 8 melanoma cell lines (**Supplementary Table 1**)
Genes (7): ADAM2, ADAM20, ADAM29, ADAM7, ADAM9, ADAMDEC1, ADAMTS18

Column: NIHMS340429-supplement-1.pdf-26-ADAMTS19
Caption: Utilising whole-exome capture, we sequenced 8 melanoma cell lines (**Supplementary Table 1**)
Genes (14): ADAMTS19, ADAMTS20, ADAMTS3, ADAMTS5, ADAMTS9, AKAP9, ARID1A, ARID2, ATG10, ATM, BRAF, BRCA1, BSN, ERICH3

Column: NIHMS340429-supplement-1.pdf-27-C1orf173
Caption: Utilising whole-exome capture, we sequenced 8 melanoma cell lines (**Supplementary Table 1**)
Genes (7): CDKN3, CEP250, CTBP2, CYYR1, DCLK1, DDX55, DLC1

Column: NIHMS340429-supplement-1.pdf-28-ENAM
Caption: Utilising whole-exome capture, we sequenced 8 melanoma cell lines (**Supplementary Table 1**)
Genes (10): ENAM, ERBB4, FGFR2, FLRT2, FZD3, GPR183, GRIN2A, HMCN1, ILDR1, SACK1B

Column: NIHMS340429-supplement-1.pdf-29-ILDR1
Caption: Utilising whole-exome capture, we sequenced 8 melanoma cell lines (**Supplementary Table 1**)
Genes (12): KMO, MAP3K5, MAP3K8, MAP3K9, MMP25, NEK7, NEO1, ORMDL3, PIK3R5, PIP4K2A, PKHD1, SAXO6

Column: NIHMS340429-supplement-1.pdf-30-PKHD1
Caption: Utilising whole-exome capture, we sequenced 8 melanoma cell lines (**Supplementary Table 1**)
Genes (12): PKHD1, PLK3, PPP3R2, PRKAR1A, PRKG2, PRRC2C, PTK2, RBM25, RET, RGSL1, SCEL, SERPINA3

Column: NIHMS340429-supplement-1.pdf-31-SERPINA3
Caption: Utilising whole-exome capture, we sequenced 8 melanoma cell lines (**Supplementary Table 1**)
Genes (10): SIPA1, SLC2A12, SNTG1, SPARCL1, SPRED2, SPRY4, STAT3, STK36, TBX3, TEK

Column: NIHMS340429-supplement-1.pdf-32-TEK
Caption: Utilising whole-exome capture, we sequenced 8 melanoma cell lines (**Supplementary Table 1**)
Genes (7): TEK, TP53, TRRAP, TTN, XPO1, ZFP69, ZNF717
